Source: Rummagene, which extracts columns of genes from supplementary tables. Genes are given as human symbols even where the study used another organism, and not in the table's order.

Genes (15): CARMIL1, CSF1, DHRS9, DYNLT5, HNRNPA1L2, KCNJ2, LEF1, MCPH1, MRPS30, NUDT4, PAG1, PDE6B, SLC7A6, SYN2, TMEM161B
Column: 12967_2023_4497_MOESM1_ESM.xlsx-TABLE_S3-Unnamed_19
Caption: were all positive for SARS-CoV-2 by qPCR assay and hospitalized either at PSD (Table **1**)  Additional file 1: Table S1. COVID-19 patient’s characteristics, FIMICS profiling, PBMCs. Recruited at PSD. Table S2. COVID-19 patient’s characteristics, technical validation, PBMCs. Recruited at PSD. Table S3. Odds ratio of lncRNAs related to death using logistic regression model (with and without age adjustment) and the AUC. Table S4. Transcripts annotation and primer sequences. Table S5. Univariate and multivariable analysis adjusted for age and sex with odds ratio of lncRNAs related to mortality and severity and the AUC. Table S6. COVID-19 patient’s characteristics, PBMCs. Recruited at MM

Paper: PMC10605335
